Paper: PMC12006358
Gene lists read by software from the paper's tables and supplementary files (Rummagene). Names were converted to human gene symbols, whatever the organism studied; row order is not kept.

Column: 41467_2025_58836_MOESM1_ESM.pdf-0-ANGPT1
Genes (6): ANXA2, BMP2, C11orf52, CFD, COBLL1, CRTAP

Column: 41467_2025_58836_MOESM1_ESM.pdf-0-DAG1
Genes (6): DPT, EFEMP1, EGFL6, FMOD, FSTL1, FSTL3

Column: 41467_2025_58836_MOESM1_ESM.pdf-0-GNS
Genes (6): HTRA1, IL17D, ITGB5, LEP, LNPEP, PAM

Column: 41467_2025_58836_MOESM1_ESM.pdf-0-PSAP
Genes (6): S100A6, SFRP1, SNCG, SPARC, SRPX2, TIMP2
